Gene lists read by software from the paper's tables and supplementary files (Rummagene). Names were converted to human gene symbols, whatever the organism studied; row order is not kept.

Genes (15): AGTRAP ARNT CASZ1 CLCN6 CREB3L4 CRP FABP3 GCLM IL6R JUN NDUFS5 NEGR1 NPPA SDHB TNFRSF1B
Column: mmc1.docx-0-HGNC_Symbol

Genes (12): ADORA1 AGT ATF6 CRP CYB5R1 IKBKE IL10 NCF2 NDUFS2 REN SDHC SEC16B
Column: mmc1.docx-1-HGNC_Symbol

Genes (12): ABCG5 ABCG8 COX5B EIF2AK2 EIF2AK3 FABP1 IL18R1 IL18RAP INSIG2 SP3 TMEM18 XDH
Column: mmc1.docx-2-HGNC_Symbol

Genes (14): ADAMTS9 AGTR1 BCS1L COX17 CXCR2 ETV5 GATA2 GPX1 IGF2BP2 NDUFS1 OGG1 PPARG SP3 ULK4
Column: mmc1.docx-3-HGNC_Symbol

Genes (12): ADIPOQ BANK1 COX7B2 CXCL8 ELOVL6 FABP2 GNPDA2 MTTP NFKB1 PPARGC1A SOD3 UBE2D3
Column: mmc1.docx-4-HGNC_Symbol

Genes (7): EDNRA FABP2 IL6ST NDUFS4 NDUFS6 NR3C2 UCP1
Column: mmc1.docx-5-HGNC_Symbol

Genes (19): ADRB2 CANX COX7A2 COX7C EDN1 EGR1 ENPP1 GCLC GPX6 NOX3 PPARD PRL RAC1 SIL1 SOD2 TFAP2A TFAP2B TNF UQCRQ
Column: mmc1.docx-6-HGNC_Symbol

Genes (15): ABCA1 ADRB3 COX6C FABP4 GCK GSR IKBKB LPL MSRA NRF1 PDIA4 PON1 RAC1 TXN UQCRB
Column: mmc1.docx-7-HGNC_Symbol

Genes (18): BDNF CACNB2 CAT CYB5R2 CYP17A1 FADS1 FADS2 HSPA5 MSRB2 MTCH2 NDUFS3 NDUFS8 NFKB2 PTER RELA SCD TCF7L2 TXN
Column: mmc1.docx-8-HGNC_Symbol

Genes (20): APOA5 ATP2B1 CPT1A DDIT3 FAIM2 GNB3 HSP90B1 HYOU1 IL10RA IL18 IL18BP M6PR NDUFS8 NOX4 SDHD SP1 TNFRSF1A TXNRD1 UCP2 UCP3
Column: mmc1.docx-9-HGNC_Symbol

Genes (16): ATXN2 CEBPE COX6A1 COX8C EDNRB EIF2S1 FOS GABPB2 HIF1A LIPC NFKBIA NOS1 NOX5 PDIA3 TBX3 TXNRD1
Column: mmc1.docx-10-HGNC_Symbol; mmc1.docx-11-HGNC_Symbol

Genes (22): ATXN2L CETP COX4I1 COX5A COX6A2 CYB5B CYBA ERN2 FTO HERPUD1 LCAT MAF MED1 NOS2 NOX5 NOXO1 PDIA2 SCNN1B SCO1 SP2 SREBF1 TP53
Column: mmc1.docx-12-HGNC_Symbol

Genes (13): ACE ACOX1 CYB5A ERN1 FASN GPX4 LDLRAD4 LIPG MC4R MPO NPC1 SOCS3 SP2
Column: mmc1.docx-13-HGNC_Symbol

Genes (19): ABCG1 CEBPA COX6B1 COX6B2 COX7A1 CTNNBL1 EDN3 GABPA GPX4 GSS IL10RB KCNB1 KCTD15 NDUFS7 NFKBIB RELB SOD1 TXNRD2 XBP1
Column: mmc1.docx-14-HGNC_Symbol

Genes (5): CYB5R3 NCF4 PPARA RAC2 TXN2
Column: mmc1.docx-15-HGNC_Symbol

Genes (39): ABCG1 ACE AGTR1 BANK1 BDNF CAT CLCN6 CPT1A CREB3L4 CYB5A CYB5B CYB5R3 DDIT3 EGR1 ERN1 FABP2 FTO GATA2 HIF1A IL18R1 IL6R IL6ST LDLRAD4 LIPG LPL MTTP NDUFS1 NDUFS2 NOX3 NPPA PPARD PRL SEC16B SP1 SP3 TBX3 TFAP2B TNF UCP1
Column: mmc1.docx-21-HGNC_Symbol

Genes (40): ABCG1 ACE ACOX1 AGTR1 APOA5 BANK1 CAT CETP COX6A1 CPT1A CREB3L4 ELOVL6 ETV5 FADS2 GABPB2 GCK GNB3 GPX4 IL10RB IL18R1 LCAT LIPG MAF MTTP NDUFS1 NOX5 NPC1 NR3C2 NRF1 PDIA2 PPARA PPARGC1A RAC1 RAC2 SCD SP3 TNFRSF1B TXN TXNRD2 XDH
Column: mmc1.docx-22-HGNC_Symbol

Genes (39): ABCA1 ABCG1 ACE ADIPOQ AGT AGTR1 AGTRAP ATF6 BDNF COX17 COX5A COX6C CYBA ELOVL6 FABP2 FABP3 GABPB2 GATA2 GCLC GNB3 GPX4 GSS HSP90B1 IKBKE IL18R1 IL6R INSIG2 LIPC NDUFS8 NR3C2 PON1 PPARA PPARG PPARGC1A SDHB SOD2 TXN TXNRD2 UBE2D3
Column: mmc1.docx-23-HGNC_Symbol

Genes (40): ABCG5 ACE APOA5 ATP2B1 BANK1 CACNB2 COX7A1 COX7B2 COX7C CRP CYB5B CYB5R2 FABP1 FABP2 FABP3 FASN GCLM IL10 IL10RA IL18 LPL M6PR MC4R NDUFS5 NFKB1 NFKBIA NOS1 NR3C2 PON1 PPARGC1A RAC2 SDHB SOD3 SP1 SP2 TMEM18 TNF TXN2 TXNRD1 UCP3
Column: mmc1.docx-24-HGNC_Symbol

Genes (40): ABCA1 ABCG1 ACE ACOX1 AGTR1 BANK1 CREB3L4 CRP CXCR2 CYB5A CYB5R1 EDNRA EIF2AK3 FABP2 FABP4 FAIM2 GCLM HSP90B1 HYOU1 IL18 IL18RAP IL6R INSIG2 KCNB1 LIPC LPL NCF4 NDUFS7 NDUFS8 NFKB1 NFKBIA PPARG RAC1 RAC2 SCD SDHB SP1 TXN TXN2 XBP1
Column: mmc1.docx-25-HGNC_Symbol

Genes (41): ADRB2 AGTRAP ATXN2 ATXN2L BANK1 CEBPE COX6B2 CPT1A CXCR2 CYBA CYP17A1 EDN1 EIF2AK2 EIF2AK3 FOS GATA2 GNPDA2 GPX4 GPX6 GSS IGF2BP2 IKBKE LIPG NDUFS4 NDUFS7 NDUFS8 NOS1 NOX3 NR3C2 OGG1 PDIA3 PON1 RAC1 RAC2 SCO1 SDHD TXN TXNRD1 TXNRD2 UQCRB UQCRQ
Column: mmc1.docx-26-HGNC_Symbol

Genes (40): ABCA1 ABCG1 ACOX1 ADIPOQ ADORA1 APOA5 ARNT ATF6 ATXN2L CANX CAT CEBPA COX8C CREB3L4 CRP CYB5B EDNRB EIF2AK2 ELOVL6 FABP4 FADS2 GCLC HIF1A IKBKB IKBKE IL6R NCF4 NDUFS5 NR3C2 NRF1 PPARG RAC2 REN SOD1 TCF7L2 TP53 TXN TXNRD2 XBP1 XDH
Column: mmc1.docx-27-HGNC_Symbol

Genes (41): ABCG8 ACOX1 ADORA1 AGT AGTR1 AGTRAP ARNT BCS1L COX6B1 CRP CYB5R2 FABP1 FASN FTO GCLC GCLM GSR IKBKB IL10 IL10RB JUN KCTD15 LCAT LIPC LPL MED1 MPO MTCH2 NCF4 NDUFS3 NFKB1 NOS2 NR3C2 OGG1 PDIA4 PPARG REN TCF7L2 TNFRSF1A UCP2 XDH
Column: mmc1.docx-28-HGNC_Symbol

Genes (38): ABCA1 ACOX1 AGT AGTR1 AGTRAP ATF6 EDNRA ELOVL6 FADS2 FOS FTO GABPA GABPB2 GPX1 GSR IKBKE IL18R1 IL18RAP LIPG LPL MTTP NDUFS3 NDUFS6 NFKB1 NFKBIA NOS1 NOX4 NR3C2 PPARGC1A PTER SIL1 SOCS3 SREBF1 TFAP2A TNFRSF1B TXNRD1 ULK4 XDH
Column: mmc1.docx-29-HGNC_Symbol

Genes (39): ABCA1 ACE ADRB2 ADRB3 AGTRAP ATXN2 BANK1 BDNF CASZ1 CAT CRP CXCR2 EDNRA EIF2AK3 FADS2 FOS FTO GATA2 HSP90B1 HYOU1 IL18RAP KCTD15 NDUFS2 NFKBIB NOS2 NOX4 NOXO1 NR3C2 NRF1 PPARG RELB REN TNFRSF1B TXNRD1 UCP1 UCP2 UCP3 UQCRQ XDH
Column: mmc1.docx-30-HGNC_Symbol

Genes (39): ACE AGT BCS1L CAT COX17 COX6A2 COX7C CYB5R1 CYB5R2 ERN2 FASN GSR IL10RA KCTD15 LIPC LPL MSRA NDUFS2 NDUFS4 NFKBIA NOS2 NOX5 NR3C2 OGG1 PDIA2 PPARA REN SDHB SIL1 SOD1 SOD3 SP3 SREBF1 TNFRSF1B TXN TXN2 UBE2D3 ULK4 XDH
Column: mmc1.docx-31-HGNC_Symbol

Genes (42): ABCG8 ACE ADAMTS9 AGT AGTR1 BANK1 CEBPE COX5B COX7A1 COX7A2 COX7C CPT1A CTNNBL1 CXCL8 CYB5R3 EDN1 EDNRA EDNRB ENPP1 FABP4 FOS FTO GCLC HIF1A HSPA5 INSIG2 MC4R MPO MTTP NDUFS6 NDUFS7 NEGR1 NFKBIA NOS1 NOX5 NPPA NR3C2 SDHC SOD3 SP3 TXN TXNRD1
Column: mmc1.docx-32-HGNC_Symbol

Genes (44): AGT AGTRAP BANK1 COX4I1 COX6A1 COX7A2 CPT1A CYB5R2 EDN1 EDN3 EDNRB FADS2 GATA2 GCLM GPX6 HERPUD1 IL10 IL18BP IL18RAP IL6ST INSIG2 JUN MPO NCF4 NDUFS1 NDUFS2 NEGR1 NFKBIA NOS2 NOX3 NOX5 NR3C2 PPARA RELA REN SCNN1B SDHC SOCS3 SOD1 SREBF1 TNFRSF1A TNFRSF1B TXN XDH
Column: mmc1.docx-33-HGNC_Symbol

Genes (41): ABCA1 ACE ADIPOQ ADORA1 ATF6 COX5B COX6A1 CXCL8 CYB5A EIF2S1 FADS1 GABPA GCLC GPX6 HSP90B1 IL10 IL10RB LIPC LPL MSRB2 MTTP NCF2 NFKB2 NFKBIB NOX5 NR3C2 NRF1 PPARA PPARGC1A RAC1 RAC2 REN SOCS3 SOD2 SP2 TFAP2B TNFRSF1A TXN TXNRD2 UBE2D3 XDH
Column: mmc1.docx-34-HGNC_Symbol

Genes (22): BANK1 CYB5R3 EGR1 ELOVL6 FADS2 GSR IL18R1 IL18RAP NDUFS2 NDUFS3 NDUFS4 NDUFS6 NFKB1 NOX3 NR3C2 REN SOD2 TFAP2A TXN UBE2D3 UCP3 XDH
Column: mmc1.docx-35-HGNC_Symbol

Genes (41): ABCG1 ADORA1 ADRB2 APOA5 BANK1 BDNF CAT COX6B2 CXCR2 CYP17A1 ENPP1 FABP2 FOS GCLC GSR HIF1A IL10RB INSIG2 LIPC LPL MSRA MTCH2 NCF4 NDUFS1 NDUFS3 NFKBIA NOS2 NR3C2 OGG1 PDIA4 PTER RAC2 RELA RELB SDHB SP1 SP3 TNFRSF1B TXNRD1 UQCRB XDH
Column: mmc1.docx-36-Gene

Genes (40): AGT AGTRAP ATF6 CACNB2 COX4I1 COX5A COX6C CPT1A CREB3L4 CRP CYB5B CYB5R2 FASN FTO GABPB2 GATA2 GNB3 GNPDA2 HSP90B1 IL6ST INSIG2 KCTD15 LCAT LPL MPO MSRB2 NDUFS1 NDUFS2 NDUFS5 NDUFS7 NDUFS8 NFKB2 NR3C2 NRF1 REN SDHB SDHD SEC16B SP2 SREBF1
Column: mmc1.docx-37-Gene

Genes (38): ABCG1 ACOX1 ADRB2 AGTR1 AGTRAP ATF6 BANK1 CEBPA COX6A1 COX7C CRP CYB5B CYB5R1 CYB5R2 CYB5R3 EDNRB EGR1 EIF2AK2 FABP3 HIF1A IL18R1 JUN MC4R NDUFS2 NDUFS6 NOX3 NOX5 NR3C2 NRF1 PPARA PPARG SDHC SP2 SREBF1 TCF7L2 TXN2 UCP1 XDH
Column: mmc1.docx-38-Gene

Genes (35): ACOX1 ADIPOQ AGTR1 BANK1 CEBPA COX5B COX6A1 COX7C ELOVL6 FABP2 FABP4 FADS1 FADS2 FTO GSS HIF1A HSP90B1 IKBKE LPL MAF MTTP NFKB1 NOX3 NR3C2 OGG1 PPARG SCD TFAP2A TNFRSF1B TXN TXNRD2 UCP2 UCP3 UQCRQ XDH
Column: mmc1.docx-39-Gene

Genes (42): ABCA1 ABCG1 ADORA1 AGT AGTRAP CETP CRP CYB5A EDN1 EDNRA EIF2AK3 ERN1 FABP2 GCK GCLC IKBKE IL10 IL18 LIPC LIPG LPL M6PR MC4R MTTP NDUFS5 NFKBIA NFKBIB NPC1 NPPA NR3C2 NRF1 PPARA PPARD PPARG SOD1 SP3 TFAP2A TNF TNFRSF1A TP53 UCP1 UCP3
Column: mmc1.docx-40-Gene

Genes (32): ABCA1 ACE AGT ARNT BANK1 CEBPE COX6A1 COX8C CPT1A CREB3L4 CXCL8 CYB5A CYB5R1 EDN1 FABP1 GCLC HERPUD1 IL6R LIPC MPO NCF4 NFKBIA NOX5 NR3C2 OGG1 SOD1 SP2 TFAP2B TXNRD2 UBE2D3 UCP3 XDH
Column: mmc1.docx-41-Gene

Genes (39): ABCA1 ABCG1 AGTR1 BCS1L CEBPE COX17 CPT1A CYB5R3 EIF2S1 FABP1 FABP2 FABP3 FABP4 GATA2 GCLM GSS HYOU1 IKBKB IKBKE IL18BP IL18R1 IL18RAP MTTP NCF2 NDUFS3 NFKB1 NOS2 NOX3 NOX5 NR3C2 RAC2 SOD3 SREBF1 TFAP2B TXN TXN2 UCP1 ULK4 XBP1
Column: mmc1.docx-42-Gene

Genes (35): ABCA1 AGT AGTR1 ATF6 ATP2B1 COX7C CPT1A CYB5B EDN3 EGR1 FABP1 FADS2 GATA2 GSR IL10 IL10RB KCNB1 KCTD15 LPL NEGR1 NOS1 NOS2 NOX4 NR3C2 PDIA2 PPARG PPARGC1A SCNN1B SDHB SOD2 SOD3 SP1 TBX3 TMEM18 TXN
Column: mmc1.docx-43-Gene

Genes (41): ACOX1 ADIPOQ ATXN2 BANK1 BCS1L COX17 CRP EDN1 EDNRB FTO GABPA GABPB2 GATA2 GCLC GNB3 GPX1 GSS IKBKB IKBKE IL10RA IL18R1 KCTD15 LPL MTTP NDUFS1 NDUFS4 NEGR1 NFKBIA NFKBIB NOX3 NOX5 NOXO1 NRF1 RAC1 REN SCD SDHB SIL1 SP1 TNFRSF1B XBP1
Column: mmc1.docx-44-Gene

Genes (29): ABCA1 ABCG1 ABCG8 ACE AGTRAP COX7A2 CPT1A CXCL8 CYB5A EIF2AK2 ELOVL6 ERN2 FASN GPX6 HSPA5 IL6R LIPC LIPG MTTP NDUFS7 NDUFS8 NFKB1 PDIA2 PPARA PPARG TNFRSF1A TXN TXNRD1 UCP1
Column: mmc1.docx-45-Gene

Genes (43): ACE ADAMTS9 ADORA1 AGT AGTR1 ATXN2L BANK1 BDNF CETP COX6A2 COX6B1 COX6C CPT1A CXCR2 CYBA EIF2AK2 FABP2 FASN FOS GPX4 GSR IGF2BP2 IL18RAP IL6R INSIG2 JUN MED1 MTCH2 NCF4 NDUFS2 NDUFS6 NFKB1 NOX4 PPARGC1A PRL RAC1 SDHC SOCS3 SOD2 SP3 TMEM18 TXNRD1 TXNRD2
Column: mmc1.docx-46-Gene

Genes (36): ABCG8 ACOX1 ADRB3 AGT AGTR1 AGTRAP APOA5 ATXN2 BDNF CAT CETP CPT1A CREB3L4 CTNNBL1 EDN1 EDNRA EDNRB FTO GABPB2 GATA2 HYOU1 IL18 LCAT LIPC NDUFS4 NPPA NR3C2 PPARA RAC2 REN SOD1 TMEM18 TNFRSF1B TXNRD1 TXNRD2 UCP3
Column: mmc1.docx-47-Gene

Genes (42): ABCG5 ACOX1 ADIPOQ AGTRAP APOA5 BANK1 CAT CEBPA COX7A1 COX7A2 CYB5A CYB5B CYB5R2 CYBA DDIT3 EDNRA EIF2AK3 ELOVL6 FABP2 FAIM2 FOS FTO GABPA GABPB2 GPX4 HSP90B1 IL10RB IL6ST MPO MSRA NOX3 NR3C2 PON1 PPARGC1A RAC1 RAC2 REN SIL1 SP3 TXNRD2 UCP2 XDH
Column: mmc1.docx-48-Gene

Genes (41): ACOX1 AGTR1 ATXN2 ATXN2L BDNF CANX CASZ1 CAT CLCN6 COX7A1 CYB5B CYB5R3 ETV5 FABP4 FOS FTO GCLM GPX4 IL18RAP IL6R IL6ST INSIG2 LDLRAD4 NDUFS7 NFKBIA NR3C2 PDIA3 PON1 PPARA PPARG PPARGC1A SCO1 SOCS3 SOD3 TCF7L2 TNFRSF1A TXN TXN2 TXNRD2 UQCRQ XDH
Column: mmc1.docx-49-Gene

Genes (17): COX7A2 COX7B2 ELOVL6 FADS2 FTO GPX6 IL10RA IL10RB LIPG MED1 NDUFS6 NOS1 RAC1 RAC2 SDHB SOCS3 ULK4
Column: mmc1.docx-50-Gene

Genes (15): APOA5 CETP CLCN6 CPT1A DDIT3 ETV5 FADS2 GATA2 IL6ST LCAT NOX3 NPPA PPARD TNF TXN
Column: mmc1.docx-51-HGNC_Symbol

Genes (36): AGTR1 AGTRAP BDNF CANX CAT CPT1A CREB3L4 CYB5B CYB5R3 DDIT3 EGR1 ELOVL6 ERN1 GATA2 GCK HSP90B1 IKBKE IL10RB IL18R1 IL6ST LDLRAD4 MED1 NDUFS1 NOX3 NPPA NR3C2 PPARA RAC1 SCD SDHB SOD2 SP1 SP3 TFAP2B TNF TXNRD2
Column: mmc1.docx-52-HGNC_Symbol

Genes (8): BANK1 GATA2 NDUFS1 NDUFS8 PDIA2 PPARA PPARG XDH
Column: mmc1.docx-53-HGNC_Symbol

Genes (34): ABCG1 APOA5 BANK1 BDNF CAT CETP CLCN6 COX6C CPT1A CRP CYB5B DDIT3 ETV5 FADS2 GSS IL6ST LCAT MTCH2 MTTP NDUFS1 NDUFS2 NOX3 NPPA PON1 PPARG SDHB SP1 TBX3 TCF7L2 TFAP2B TXN TXNRD2 UCP1 XDH
Column: mmc1.docx-54-HGNC_Symbol

Genes (43): ABCG1 ADORA1 AGTR1 BANK1 BCS1L COX7C CPT1A CYB5B EDNRB EGR1 ERN1 FTO GATA2 GCK GPX4 GPX6 HIF1A HSP90B1 IKBKE IL10 IL10RA IL10RB IL18R1 KCNB1 LPL MTTP NDUFS8 NFKB1 NFKBIB NOX5 NR3C2 PDIA2 PPARA PRL SEC16B SP2 SP3 TCF7L2 TNFRSF1A TXNRD2 UBE2D3 UCP2 XDH
Column: mmc1.docx-55-HGNC_Symbol

Genes (40): ABCA1 AGTR1 AGTRAP BANK1 CETP COX6A1 COX7A1 CXCR2 CYB5B EDNRB EIF2AK2 EIF2S1 FABP2 GCLC IGF2BP2 IL18 IL18R1 IL18RAP IL6R LPL MED1 NDUFS1 NDUFS3 NDUFS4 NDUFS7 NOS2 NPC1 NR3C2 PDIA2 PPARA PPARD RAC1 SIL1 SOD2 SP2 TFAP2A TNFRSF1B TXN TXNRD2 XDH
Column: mmc1.docx-56-HGNC_Symbol

Genes (35): ABCA1 ABCG1 ABCG8 ACE CASZ1 CETP COX6A1 CPT1A CREB3L4 CXCR2 EDN3 FADS2 FTO GABPB2 GATA2 GCLC GNB3 GPX4 HERPUD1 IL10RA IL18BP IL6R IL6ST LIPG M6PR MC4R MED1 NDUFS6 NR3C2 OGG1 RAC2 SDHB TXN TXNRD1 TXNRD2
Column: mmc1.docx-57-HGNC_Symbol

Genes (42): ABCA1 ABCG1 ACE ADRB2 ATF6 ATXN2 CRP CYB5A CYB5R1 CYB5R2 EIF2AK2 ELOVL6 ENPP1 ERN1 FAIM2 FASN GABPB2 GATA2 GCLC GSR HIF1A IKBKB IL10RB IL18RAP INSIG2 LIPC LPL NDUFS2 NDUFS5 NFKBIA NOS1 NR3C2 NRF1 PPARGC1A RAC2 RELB SCO1 SDHB SOD2 SP3 TNFRSF1B TXN
Column: mmc1.docx-58-HGNC_Symbol

Genes (37): ABCG1 ADIPOQ ADRB2 AGTR1 AGTRAP ARNT ATXN2 ATXN2L BDNF CACNB2 CAT COX17 COX7A2 CXCL8 CYBA EDN1 EDNRA EIF2AK3 FABP2 GATA2 GNB3 IKBKE IL6ST LIPG NDUFS8 NR3C2 OGG1 PPARA PPARGC1A RAC1 SCD SIL1 SP3 TNFRSF1B TXN2 XBP1 XDH
Column: mmc1.docx-59-HGNC_Symbol

Genes (28): ACE ADORA1 AGT AGTR1 CEBPE COX17 COX5A COX6B1 FOS GATA2 IKBKE IL10 JUN KCTD15 LIPC LIPG MAF MSRA NDUFS7 NDUFS8 NFKB1 NOX3 PPARGC1A TNF TXNRD2 UCP2 UCP3 ULK4
Column: mmc1.docx-60-HGNC_Symbol

Genes (13): APOA5 CLCN6 CPT1A DDIT3 ETV5 FADS2 IL6ST LCAT NOX3 NPPA PPARD TNF TXN
Column: mmc1.docx-61-HGNC_Symbol

Genes (25): AGTR1 AGTRAP BDNF CAT CPT1A CREB3L4 CYB5B CYB5R3 DDIT3 EGR1 ERN1 GATA2 GCK IKBKE IL6ST LDLRAD4 MED1 NOX3 NPPA SDHB SP1 SP3 TFAP2B TNF TXNRD2
Column: mmc1.docx-62-HGNC_Symbol

Genes (38): AGTR1 APOA5 BANK1 BDNF CAT CETP CLCN6 COX6A1 CPT1A CYB5B DDIT3 EGR1 ERN1 ETV5 FADS2 HIF1A IL10RB IL18R1 IL6R IL6ST LCAT MTTP NDUFS1 NDUFS2 NOX3 NOX5 NPPA PPARA PPARD PRL SEC16B SP1 TBX3 TFAP2B TXN TXNRD2 UCP1 XDH
Column: mmc1.docx-63-HGNC_Symbol

Genes (36): ABCG1 ADORA1 AGTR1 APOA5 BANK1 BCS1L COX6C COX7C CRP CXCR2 EIF2AK2 GCK GPX4 GPX6 GSS HSP90B1 IKBKE IL10 IL18 KCNB1 MTCH2 MTTP NDUFS4 NDUFS8 NFKB1 NOS2 NR3C2 PDIA2 PON1 PPARG RAC1 SDHB TCF7L2 TXN TXNRD2 XDH
Column: mmc1.docx-64-HGNC_Symbol

Genes (28): AGTR1 AGTRAP BANK1 EDNRB EIF2S1 FTO GATA2 IL10RA IL18R1 IL18RAP LPL MED1 MTTP NFKB1 NFKBIB NR3C2 PDIA2 PPARA SIL1 SP2 SP3 TFAP2A TNFRSF1A TNFRSF1B TXNRD2 UBE2D3 UCP2 XDH
Column: mmc1.docx-65-HGNC_Symbol

Paper: PMC11849672
